Paper: PMC7376400
Gene lists read by software from the paper's tables and supplementary files (Rummagene). Names were converted to human gene symbols, whatever the organism studied; row order is not kept.

Column: 5180716.f1.xlsx-Sheet1-Title_Network_pharmacology-based_analysis_of_the_pharmacological_mechanisms_of_aloperine_on_cardiovascular_disease_Authors_Bingwu_Huang_et_al
Caption: Known targets of aloperine and known therapeutic targets acting on CVD  Click here for additional data file
Genes (96): ABCB1 ADORA1 ADORA3 ADRA1A ADRA1B ADRA1D ADRA2A ADRA2B ADRA2C ADRB1 ANPEP AR BCHE CA12 CA13 CA14 CA2 CA3 CA4 CA5A CA5B CA6 CA7 CA9 CALM1 CHRM1 CHRM2 CHRNA7 CYP2C9 CYP2D6 CYP3A4 DPP4 DPP7 DRD1 DRD2 DRD3 DRD5 ESR2 FDFT1 FYN GGPS1 GRIN2B HRH1 HRH2 HRH3 HRH4 HTR1A HTR1B HTR1D HTR1E HTR2A HTR2B HTR2C HTR3A HTR5A HTR6 HTR7 IFNAR1 KCNH2 KCNK2 KCNN4 KIF11 L3MBTL3 LSS MALT1 MAOA MAOB MC5R MGLL MPO NISCH NOS1 OPRD1 OPRL1 PDPK1 PGR PIM1 PNMT PRCP PRNP PTK2B RET S100B SCN4A SETD7 SHBG SLC6A2 SLC6A3 SLC6A4 SQLE SRD5A1 SRD5A2 TAAR1 TACR1 TACR2 TRPV1

Column: 5180716.f1.xlsx-Sheet1-Unnamed_5
Caption: Known targets of aloperine and known therapeutic targets acting on CVD  Click here for additional data file
Genes (355): AAAS ABCA1 ABCC6 ACADM ACADS ACE2 ACTC1 ADAM10 ADAMTSL2 ADAP2 ADK ADM ADM2 ADRB1 ADRB2 AGTR1 AGTR2 AIP ALDH18A1 ALDH2 ALOX5 ANGPTL3 ANKS6 APELA APOA1 APOB APOBR AR ARID5A ARMS2 ARRB1 ASIP ATE1 ATP5F1C ATP6V1A ATP6V1E1 B3GAT3 B4GALT7 BANF1 BCAR1 BDKRB2 BGN BMP1 BRIP1 CAPN10 CAPNS1 CAV1 CBS CCM2 CD36 CD40 CD40LG CD47 CELF2 CETP CFAP418 CFAP53 CFC1 CFH CHD7 CHRD CHRNA3 CHTOP CITED2 CMKLR1 COL15A1 COL18A1 COL1A1 COL1A2 COL21A1 COL2A1 COL3A1 COL4A1 CPS1 CRH CRHR2 CRKL CRYAB CSRP3 CX3CR1 CYBA CYP17A1 CYP19A1 CYP21A2 DAND5 DBH DES DOCK6 DRD3 DST DYNLL1 EBP EDN1 EFEMP2 EGFL7 ELN ELOVL4 ENPP1 EPHB4 EPHB6 EPOR ERCC3 ESS2 ESX1 EVC EVC2 F2 FABP2 FABP4 FADD FADS1 FBN1 FBN2 FBXW7 FGA FGB FGD6 FGF1 FGFR3 FGG FLT4 FMO3 FOLH1 FOXC1 FOXC2 FOXF1 FOXO3 FUT2 GAS6 GATA4 GBA1 GCKR GDF1 GDF15 GH1 GHRHR GJA1 GLA GOT1 GP1BA GPC3 GPD1 GPX1 GTF2I GUSB HABP2 HBG2 HCCS HCN4 HEG1 HEY1 HMCN1 HMGCR HNRNPA1 HOXA1 HSD11B1 HSD17B7 HTR2B ICAM1 IFNA1 IFT140 IGF1 IGF2 IGFBP7 IL10 IL11 IL4 IL6R INS INSR INVS IQCE IRS1 ISL1 ITGB1 ITGB3 ITPR2 JAG1 KAT6A KCNH2 KCNJ11 KCNJ2 KCNJ4 KCNMA1 KCNQ1 KIDINS220 KISS1R KLF2 KLF5 KLK1 LAMA4 LDLR LDLRAP1 LEP LIAS LIFR LIMA1 LIMK1 LIPC LIPG LPL LTBP2 LTBP3 LTBP4 MAP3K3 MAPK14 MAPK7 MAS1 MBL2 MEOX2 MESP1 MFN2 MKKS MKRN3 MMP3 MMP9 MRTFB MT-CO1 MTHFR MTNR1B MYH11 MYH7 MYPN NAA10 NAT8 NCOA3 NDUFA2 NEDD4L NEK8 NF1 NKX2-5 NLN NODAL NOTCH1 NOTCH2 NPHP3 NPPA NPPC NPR1 NPY NPY1R NR1H2 NR1H3 NR3C1 NR3C2 NRP1 NSD1 NSD2 NTF3 ODAD2 OLR1 OTUD6B OXT PAPPA PCSK9 PDGFB PIAS4 PIGN PIK3CG PKD1 PKD2 PLA2G7 PLEKHA1 PLXND1 PNPLA2 POMT2 POU1F1 PPARGC1A PRDX2 PRKCH PRKG1 PRRX1 PSEN2 PTEN PTGER1 PTGIR PTGIS PTGS2 PTPRB RERE RET RETN RIT1 S1PR1 S1PR2 SAA1 SCARB1 SCD SCN1B SCN2B SCNN1B SDHA SELENOS SELP SEMA3C SEPTIN8 SERPINE1 SF3B2 SH3PXD2B SIN3A SKI SLC16A9 SLC2A10 SLC2A9 SLC6A2 SMAD3 SMAD4 SMAD6 SOX18 SPRY1 SST TAC4 TAFAZZIN TBX2 TBX20 TBXA2R TBXAS1 TENT5A TET2 TFAP2B TGFB3 TGFBR1 TGFBR2 TH THBD THOP1 THRA TLL1 TMEM88 TNFRSF11B TNNT2 TRIM72 TRNT1 TSTD1 TTN TUBB1 TYMS UCN3 UCP2 UGT1A1 UQCRC2 USP16 USP8 UTS2 UTS2R VAV3 VCL VEGFA VLDLR VPS54 WASF2 WASHC5 WFS1 WT1 XPNPEP2

Column: 5180716.f1.xlsx-Sheet1-Unnamed_6
Caption: Known targets of aloperine and known therapeutic targets acting on CVD  Click here for additional data file
Genes (76): ACE ACSL3 ACSL4 ADRA1A ADRA1B ADRA1D ADRA2B ADRB1 ADRB2 ADRB3 ALOX5AP CA1 CA12 CA14 CA2 CA3 CA4 CA5A CA5B CA6 CA7 CA9 CACNA1C CHRM1 CHRM2 CHRNA2 CSNK2A1 ESR1 F2R FADS1 FFAR1 GABRA1 GABRA2 GABRA3 GABRA4 GABRA5 GABRA6 GABRB1 GABRB2 GABRB3 GABRD GABRE GABRG1 GABRG2 GABRG3 GABRP GABRQ GLRA1 HMGCR HTR2C MAPK11 MAPK12 MAPK13 MAPK14 MME NCOA1 NOS2 NOS3 NR1I2 NR3C1 P2RY12 PLA2G2A PPARA PPARD PPARG PRKACA PRKCA PRKCB PTGS1 PTGS2 SLC6A2 SLC6A4 SLC8A1 SQLE SYK TRPV1

Column: ECAM2020-5180716.nxml--Gene_symbol
Caption: target genes of CVD and aloperine, and the 25 same target genes were collected (**Table 1**)  Target genes of aloperine related with CVDSLC6A2HTR2CHTR2BADRA2BADRA1DADRA1AADRA1BRETADRB1CA7CA3CA6CA12CA14CA9CA4CA5BCA5ACHRM2CHRM1DRD3SLC6A4TRPV1CA2SQLE
Genes (25): ADRA1A ADRA1B ADRA1D ADRA2B ADRB1 CA12 CA14 CA2 CA3 CA4 CA5A CA5B CA6 CA7 CA9 CHRM1 CHRM2 DRD3 HTR2B HTR2C RET SLC6A2 SLC6A4 SQLE TRPV1
